Gene lists read by software from the paper's tables and supplementary files (Rummagene). Names were converted to human gene symbols, whatever the organism studied; row order is not kept.

Genes (9): C2, C3, C4A, C5, C6, C7, CD1A, CD4, SLC25A5
Column: jvms-79-060.nxml--Baboon
Caption: similar culture characteristics. In all, nine of 15 baboons behaved aberrantly in this model (**Table 1**)  Baboon responses to experimental pertussis infectionC1C2C3C4C5C6C7T1T2T3T4T5T6T7T8

Paper: PMC5289237
